Paper: PMC8699651
Source: Rummagene, which extracts columns of genes from supplementary tables. Genes are given as human symbols even where the study used another organism, and not in the table's order.

Column: cells-10-03285.nxml--Unnamed_0
Caption: **Table 2**  Activation of non-Specific T cells Rescues the Anergic Cytokine and Chemokine Secretion Profile of Chronically Activated BCG-Specific T Cells 1NontransferMediaCytokinesIL-2IFN-γTNFIL-17IL-4IL-5IL-9IL-13IL-1αIL-1ßIL-6IL-10ChemokinesMIP-1αMCP-1RANTESIP-10KCMacrophage Growth FactorsGM-CSFG-CSF5CC7 T cells/106 cells
Genes (13): CALCA CCL2 CCL5 CXCL10 IL10 IL13 IL17A IL2 IL4 IL5 IL6 IL9 TNF
